Paper: PMC9529473
Source: Rummagene, which extracts columns of genes from supplementary tables. Genes are given as human symbols even where the study used another organism, and not in the table's order.

Column: DM2022-5940049.nxml--Gene
Caption: PDGFD, PDGFRA, and PDGFRB also had worse OS, PFS, and PPS in ovarian cancer (**Table 1**)  Prognostic analysis of the PDGF family in ovarian cancerHR4PDGFAPDGFBPDGFCPDGFDPDGFRAPDGFRB
Genes (7): PDGFRB, PDGFC, PDGFB, PDGFRA, HR, PDGFD, PDGFA
